Paper: PMC11326140
Gene lists read by software from the paper's tables and supplementary files (Rummagene). Names were converted to human gene symbols, whatever the organism studied; row order is not kept.

Column: media-1.xlsx-primary_antibodies-Gene_name
Genes (12): BRAF RPS6KB1 CDH5 GAPDH PTK2 CHEK1 HSPB1 RAF1 PXN SRC PRKCD PDPK1

Column: media-2.xlsx-Thr_subnetwork-ProteinA
Genes (1271): PCGF3 ETV6 L3MBTL2 HNRNPA1 SMN1 BTAF1 GABARAPL2 METTL1 RPL30 HAT1 UROD GINS3 TRAF2 VAV1 SIRT1 MAD2L2 VIM GYS1 UBA1 PSMD9 CREM GRB2 MAPK8 HSPA1A SAP30 USO1 CIITA FBXL20 ISCA1 MARK4 H2AC12 EBNA1BP2 SH3BP5L ACSS2 PGD NTRK1 RXRA PPP2R1B COPB1 CAV3 MRPS27 POLR2I AKAP9 SSR1 PRKD2 TUBA1B HGS TRAT1 LIMS1 NCOR2 GTF3C1 ENO3 SMARCC1 MMP7 ASL SRC PRP4K RPL18A RALYL ADK DTX2 CASP8 VPS13A PPP5C POLE2 SNRPB DDA1 ACTB TLR2 CALM3 IGF1R OXCT1 DDX3Y EIF3F RPLP0 CD19 PARP2 PCBP2 FLNA PEX14 DDX24 GRK5 BRIX1 HDAC3 CSNK2A2 THOC7 BOP1 UTP18 RFC5 EPS15 RNF114 TSHR SLC25A6 H3-4 FYN ITGB3 RAB3B LIPT1 GATA2 CARS1 MMP3 DSTN NUMB PPP1CC CHUK SNRPD3 LAGE3 COPB2 PDPK1 PAX3 CD81 PDHA1 UTP20 FBXW8 CDK1 SMARCD3 NDRG3 TRIM28 VCAM1 CLTC GTF2F2 IST1 DNAJB11 CTDP1 CDKN1A CCNE1 RTF1 IPO5 ALDOA SOS1 SPTBN1 ATP5PB YWHAH CBLB RPS7 ACACA LATS2 CDK3 KAT5 RAB5B THY1 AATF ARHGAP32 FANCM BRCA1 POLR1H PPIF TNFRSF1A SH3KBP1 SARS1 UBE2G2 F8 TBL3 POLA1 NUP88 NOP56 TOB1 CSNK1G2 SETDB1 EGFR MAPKAPK2 DNM2 AURKA PAXIP1 WAS RPLP1 IDH3A TAB2 WDR3 ITGB4 DCPS HNF4A TGFBR1 DRG1 GRM1 NUDT6 SIN3A FER INSIG2 CLN3 COPS6 TMOD3 FBXO6 BCL2L11 POU2F1 ECH1 MAX PCK1 EIF3CL ALDH7A1 ACSL4 ERBB3 C1QBP EIF5A SF3B3 RPL27 RAB8A DPPA2 PTPN6 RPS3 EZH2 ACTL6A EYA2 RPL37A POLR3A G3BP1 AHCYL1 PDK1 RPL9 TWF2 FYCO1 SLC25A5 CDK12 RRP12 CSK BCAR1 COPG2 CARM1 FEZ1 PSMD7 PRKACA APOE SYT1 SUMO2 NR5A2 CHCHD4 USP7 CCNH AXIN1 BAG3 CREBBP KRTAP4-7 HSP90B1 YBX1 PFDN5 ATRX PDK2 BCKDK PRKCA PPP2R1A ITGB1 NOTCH2 LIN7C HSPA4L GRM5 CDC42 SEC61A1 ARPC3 NFKBIE TNNI2 DDX39B SMARCD1 RAD51 CKS2 TNIP1 RIBC2 PECAM1 PLSCR1 APC RUNX2 TRIP6 PIK3R1 STXBP2 CCNA1 BTG1 ITGA6 NUB1 YWHAB RBM34 MRPL15 GLUL POLR2E DDX17 RPL10A CBS NTSR1 NOL10 WDHD1 SFPQ DTNB BCR SIX1 MAP3K2 HTT YKT6 PBK HDAC2 ASS1 HIP1 VPS35 UBE4B KAT2B ITGA4 ESR2 CHMP4B UMPS RAB27A DDX5 PSMD3 BIN3 EIF4A1 PIKFYVE PDGFRA ARPC2 NAGS PSMC4 MED18 NEDD4L POLR3H DTX3 RPL23A NKX2-1 ATP6V1D PTK2B RPS19 NMD3 CCNA2 ATN1 NCOA1 CAPZB ARF1 ARPC1A EIF3L CSNK2B KIF3B PRKCD TUBB4A ABL1 CDC23 EP300 IKBKG CACNA1A IRF7 AR H2AX STAMBP RPS8 NBN CRK VTN NXF2 DDX18 MAP2K1 KAT2A TARS1 UBA52 SRSF2 PPARD ING1 NME2 MTHFD1 IFNAR1 NDUFS8 GSN MYOD1 IGFBP3 PYGM PCID2 KPNA1 RAB3GAP2 TENT4A MRPS12 MAPK14 EXOC6 RPL8 CCN2 OAT DNM1 VAC14 PIN4 PPA1 OPA1 ATM SYNJ1 CDC6 GRWD1 INSR HMOX2 IKZF1 PRPF40B PRDX6 KARS1 RAB7A CUL1 LSM4 TXN HMGB2 PAK1 AKT1 STMN1 SIAH1 RPL19 PPP2R5D SUCLG2 CLTB HDAC6 HSP90AB1 NCBP1 MSH3 FUBP1 ORC5 MAK16 CCT5 IRS1 GIPC1 FERRY3 RNF115 PEPD ZNF593 SOCS7 WDR4 RPL7 NOS2 ILK CAMKK1 THNSL2 UBE2L3 CAST SHC1 LYL1 UBE2D3 EIF4A2 ATP6V1E1 SYVN1 ADAMTSL4 PIN1 TSG101 APRT CLASP2 SMARCA2 CAT MAPK11 KHDRBS1 PNP NDUFV2 UBE2E1 PC SOX2 TNF RPS2 UBQLN4 TPD52L1 DDB1 RPL23 SLC8A3 VHL PSMB4 IRAK3 NR4A1 USP21 NOD2 CHORDC1 NDRG1 TLE4 SERPINE1 NCKIPSD TGOLN2 ADH5 HNRNPUL1 SPTLC2 KRT17 EIF2S1 PHYHIP CASP1 THOC3 SMAD4 WDR12 RUNX1 TCF3 HDLBP SPIB PAK3 POLR2F OGFOD1 WDR46 TERF2 CORO1C RPS24 EIF6 SEPTIN9 JUN NTRK3 WDR89 PSMA1 PTPRS CDC16 ERCC4 STK4 ACSF3 DDX10 UNC119 TRUB1 SKP1 TRIM55 NOC4L ELANE POT1 ACTC1 RANBP2 MAP1B MRPL58 ELOC VDAC3 ITGB7 ITK PPP1R7 PSEN1 MDH2 CAV1 STAU1 TUBB RPS6KB1 GNAS CAND1 CYTH1 PRKCSH DCN TRPC4 POLD1 IKBKB VPS28 SELENBP1 LRIF1 STAT4 RPL18 MMP14 GAPDH PCNA BRAF FECH LIG4 SNW1 BLNK BYSL STMN2 TNPO1 HCFC1 HDGF BTRC MNDA MRPL13 RPS20 FBXW7 CIAO1 MYH10 VPS26A DHPS FBXW5 PRKCB CTNND2 ALB HDAC5 UBE2V1 CUL4B PPP1R12A GNL3 MAP2K6 EXOC3 CHD4 MAPK9 STAT5B MRPL3 SNX1 POLR3B GEMIN4 CNBP SORD PDIA4 METAP2 PTPN11 FAF1 HNRNPU UBE2K HMGA2 PSMF1 SMAD9 XPA SAT1 CLK2 EIF5 PSMD13 SOX10 SATB1 DHX15 YWHAZ SALL1 TUBA3C GTF2B ATP6V1C1 RPS23 ISCU COPS3 S100B GRAP PRMT5 SNRPA1 NOTCH1 VPS39 EIF3I UBE2A RAD21 FBL RCC1 TERF1 PSMD4 GLRX3 NEDD8 MAD2L1 IL2RB NDUFS1 MOB4 MAT1A TRIP12 POLR2D UPF2 PAN2 GFPT2 RDX RPL31 APP TCEA1 WASF2 BTK ACP1 RPS26 FAF2 BARD1 MCCC1 NDUFS7 AK2 UBE2V2 ATP6V1B2 CDC37 RPL26L1 PLK1 WDR36 TOPBP1 RPL35 GRIN1 UNK PRKCZ BANF1 TAF6 SYK EPHA2 PLS3 PLCG1 TWF1 GCH1 SEC23B KPNA2 IMP3 ELN RPP38 PSMC2 UQCRC2 DOHH TRAPPC6B TUB TOPORS SF3A3 ACTA1 RPL39 TCP1 EGR1 SUGT1 BLOC1S1 MED28 LGALS3BP SGO1 GIT1 CTNNA1 LGALS9 LYN SMARCE1 ADAM9 MPI RPS14 RPS6KA1 ECT2 POLE PPARA MRPS2 ARHGAP15 CRYAB PXN PARP1 NAPA CFL1 USP14 CSNK2A1 RPS17 H1-3 CDK6 MSN YWHAG VCL PSMA7 H4C13 THBS1 NRIP1 RPL4 BAG6 UBD P4HB SEH1L CNOT8 RPS11 EIF2AK2 DKC1 RPA2 CSNK1E GATA1 KXD1 PDCD11 MTNR1B DCAF13 CDC45 RNGTT E2F1 DEAF1 TEC PCDHA6 OSGEP NUP93 TTC1 STRAP UBE2N ERO1B SNRNP200 CDK5 USP5 RAPGEF4 H2AC7 GPD1 ARHGEF1 PPP2R5C RRP9 PLAUR FN1 RAD23A POLR2A RPL12 TRIM33 RBM4 RPS3A TPM1 IMP4 PSMC6 ACOX1 PYGL RASA1 PHGDH GABARAP MYCN MCM4 ZPR1 PPP2CA POMP CKS1B APPBP2 SNRPF DPY30 EEF2 ABCD3 ACTN2 EIF3G CBL TRAF4 CKB IFI16 WDR6 ACTR2 BAG1 HDAC4 NFKB1 KYNU TSC2 CREB1 U2AF1 SNRPD1 FEM1B PEX5 COPS4 SNAI1 SARS2 EXOSC5 RPS15 DLG1 CCT6A CD2BP2 MCM5 SOD1 PSMC3 GCN1 RPL37 MDM2 KIT SKP2 KPNA6 ABCE1 SUFU RELA TFAP2A GART TFG CBX1 CEBPB TSNAX POLR1C POP1 CREB3 RPS4X ME1 QKI TSR1 RPS6KA3 UBE2D1 UBB NSUN2 HSPA4 HNRNPUL2 KRT85 EXOSC4 RUVBL2 RPA1 RPS18 MMS19 TCERG1 NDUFV1 GRIN2D STT3B NR3C1 RRS1 TP73 MAP3K7 CDK2 PIK3AP1 DLG4 MAP3K5 APEX1 CPLX1 SUPT16H MAP2K2 TTN CHAF1A XPO5 RPL5 SMC4 ATP6V0B CPSF3 LMAN1 BTF3L4 ATP5F1B SMAD3 VDAC1 DIMT1 TERF2IP NHERF2 CANX SVIL TICAM1 MAPK3 EIF2B1 RANBP9 ACTA2 JUND ELF3 STUB1 AHCY SNCAIP PRPF31 MRPL12 BMPR2 TLN1 PSMA6 SH2D2A YES1 TUBA4A ATF2 EFNB2 SRRM2 CTNNB1 TCF7L2 CTH CCNB1 PPP2CB AP2B1 PDCD6IP PLK3 ETV1 POLR1A CCNC IMMT TBK1 RPL11 OPCML TGFB1 HSPH1 DCTN2 PML EIF4G1 CRNKL1 EIF3A RPS6 WWTR1 GDI2 NLK MCM7 PSMA2 PRMT1 MCM3 UTP15 GSK3B RPS25 SRSF1 GRN USP28 MSH2 TPPP3 CCT2 KRT10 ARF6 POLR2C GSK3A SMURF2 ZNF24 RBM19 MYC SUMO3 ETS1 MCFD2 IMPDH1 HOMER2 NIPSNAP2 RBM48 SERPINB9 ACAT1 TRIP13 HOXA9 SNX2 PTMA ERCC2 COG6 SUPT5H TP53 PRPF3 SGK1 PIK3R2 EIF4E PPM1A MDC1 NMI PTPA EIF1AX SET RPL10 RPL15 CAMK2D CNOT10 GNAI2 PPP4C CCR5 ECPAS NAT10 PDHB BMI1 DBN1 RIOK2 DNMT3B CD3E MME NEDD4 DNAJA3 EXOC2 CHD3 RAD23B KDR KDM1A AKT2 MYH9 MAPK13 DAB1 SF3B1 SF3A2 KPNB1 STK24 RPL32 PDCD6 ATG5 LSM2 EIF3B PHB1 RAN RBL2 AK3 EPB41L1 RAD52 EIF2B2 MKNK1 RABGGTB PAX6 RPS5 SEC24B TUBB2A UBE2I CHEK2 KRT15 SMARCB1 TRADD SMARCA5 FOXA2 TLX3 RUVBL1 TBXA2R PAK2 CASP7 ATRIP FBLN2 MLH1 JAK1 ARHGEF7 RPP30 KRT18 AK6 TUFM UPF1 PSMC1 NETO1 VCP BCL2 VBP1 PRKAR2A RAB11A SRP72 ASF1A TRIM25 RARA EXOSC3 YWHAE ANKFY1 RAB3GAP1 ATP6V1B1 CDK9 PRPF19 H2BC21 ATXN1 KRAS NCBP2 CCND2 STK25 AP1B1 TFIP11 NCOA3 XRCC5 HSP90AA1 EZR TRAM1 SMAD2 OLA1 XAB2 GTPBP4 RPS21 ID3 RFC4 HSPA5 UBE3A CDK8 GAB3 STK3 MYO5A THOC1 SPTAN1 MAPK1 MNAT1 NCAM1 H3C1 CTSB RFXANK IQGAP1 AKTIP PABPC1 MAPK12 CUL2 CCNK TRAF6 MAPRE1 ZNF611 HYOU1 ARRB2 MAP1LC3A WEE1 NFKB2 MYO1E EEF1G CCT3 FOS KATNA1 NSFL1C STAT1 ABCF3 MRPL2 COPA AP2A2 LONP1 CDH5 FKBP1A CDK4 ARFGEF1 MPST PSMB2 MGMT RPL13A UBE2L6 SEC24A IRAK2 PSMD8 RAB11B SRR HSPA8 IGF2 EEF1A1 IDE PTK2 LSM3 SRF STK26 MDFI TRRAP CASP3 CAPN15 DDX56 WASL DR1 NAP1L1 MUS81 PSMC5 RAP1GAP TAF13 LSM1 PEBP1 RPL24 AGO2 PSAT1 TGFBR3 VASP ZAP70 NIT1 VEGFA XPNPEP3 TRAF3 F2R WRNIP1 NPM1 MAGOH CDC25A PA2G4 SIRT7 NOLC1 TAB1 POLR1B MMP1 AHSA1 EEF1D PPP1CA AARS1 UBR2 HDAC1 SYAP1 CTPS1 TOP2A FGF2 MBP PLG CDC5L GSKIP APBB1 UBE2O NSD3 LONRF3 ANAPC11 NOL6 RPLP2 PCSK9 HRAS AFDN FIBP RPL21 TUBA1A DLST RAC1 CD44 YWHAQ SMARCA4 SEPTIN6 PSMD10 PINX1 PRKAG2 ADHFE1 ATP6V0D1 PTPRG SNCA ATPAF2 HSPA1L MYBBP1A SMARCAD1 ADSS2 CAMK2A TAF12 FUS RAB1A MAP3K14 CUL5 LIPA XPO6 ELK1 HNF1A PPM1G CHEK1 TPT1 WRAP73 STRN4 PRKG1 TARDBP TRIM27 ARRB1 BID HSPD1 PTGES3 STAT3 RPL3 KRR1 PCBD1 AP1G1 PHLDA3 GNL2 GRIK2 ELF1 TOP1 C1GALT1 PSMD11 ENO1 DCP2 CIB1 POLR2H CDK7 ACTN4 CDKN2A RAD1 SAR1B PYROXD1 WASF1 LCK CALR RIF1 CASP6 RRM1 NAA20 PSMD14 SPART IL7R HSPB1 SUMO1 GH1 ESR1 ABI1 EXOSC6 RAF1 TBP H2BC13 RPS27A

Column: media-2.xlsx-Thr_subnetwork-ProteinB
Genes (1267): TAF6 PPP2R1A UQCRC2 KPNA6 CASP7 DBN1 SKP1 CARM1 TFIP11 PSMD8 APPBP2 ARFGEF1 RCC1 RPA1 PSMA1 MAD2L1 C1QBP STAC3 LYL1 RPS19 FERRY3 CSNK1G2 PIN4 RBL2 NAP1L1 PGD PDPK1 CASP6 RPL11 RUVBL2 STK26 STK4 MSN MCM5 CSNK2A2 FUS EIF2S1 RANBP2 USP21 TOPORS SMAD3 LONP1 PPM1G THNSL2 NDUFV2 APBB1 CASP8 HNF4A P4HB CHAF1A TERF2IP CDH5 CDK1 HDGF SRR CBS NOTCH1 ATP5F1B RPA2 MSH3 CASP3 RPL5 WDR4 POLD1 MRPS27 HSPA1A PRP4K POLR3A CLTB CDC25A HSP90B1 TAF11 YWHAZ TGOLN2 UMPS SNX1 NDUFS1 GRWD1 SOD1 LGALS3BP CKB AKT1 ECH1 GTF3C1 EFNB2 AHSA1 STK24 COPG2 SEC61A1 GATA1 PEPD MAK16 SOS1 PHGDH PRMT1 EEF2 ITGB4 SIN3A GART PPP2CA UBE2V2 ZNF689 RPS21 PSMC5 SPTAN1 TNFSF11 PEX5 PPP1R7 HTT CUL5 STMN1 CD44 STAU1 CCT6A OAT CTNNB1 LSM4 FYCO1 TRAF3 USP7 CRNKL1 UBA1 PTPRS ARF1 PYGL CPLX1 RPL26L1 CTDP1 NAGS ERCC2 GSK3B DTNB TPPP3 CDK12 STAT5B HAT1 RPS2 PYGM IL7R ST14 POLR1A ECPAS EIF3F EIF2AK2 EIF4A2 UTP20 TUFM NUP54 GINS3 CSNK2A1 KDR SAT1 PPP1CA CDC37 RAB11A PTPN6 RPL7 NME2 RAP1B RPS6KA1 PNPO PLCG1 CHORDC1 AHCY SRRM2 POLR2H TLE4 TWF1 DDA1 RPS25 PXN EEF1A1 SVIL TRPC4 ATP6V1D ACTR2 RPL8 TRIM27 RPL13A PRPF3 TSHR HMGA2 PRPF40B MDH2 GNL2 CARS1 HYOU1 MRPL2 PRKCB TRIM55 CLASP2 STRAP TUBA3C RPS26 VCL TBK1 DR1 OLA1 CCAR1 AKT2 SOX10 ATN1 TRAF6 ITGB7 MYO1D PRPF31 INSIG2 MAX KRR1 WEE1 GDI2 ARHGAP15 TRIP12 G3BP1 PRDX6 UBE2D3 PPARD GPD1 PRKD2 TEC MYO5A CLK2 TRAF4 ACTC1 AP2B1 CUL4B PCID2 MNAT1 PYROXD1 CTSB BMPR2 METTL1 CD2BP2 ELF3 NOL10 TRAM1 KHDRBS1 APEX1 BLNK TBXA2R CDKN2A YES1 RELA EXOSC6 DRG1 PFDN5 ASS1 PSMD7 TUBA1B NDRG3 MRPL58 UBE2L3 VHL RRP9 EPS15 FER GIT1 BAG6 CLTC ARHGEF11 SH3KBP1 ACTA1 PPARA MMP3 RPS4X WASL CRYAB ELF1 CANX POLR2C RNF115 ALDH7A1 DDB1 ATF2 EXOC3 NIPSNAP2 ARHGAP32 KRT85 LAGE3 WASF1 MCCC1 BCL2 STK3 SMARCA5 AP2A2 NSD3 PLG PPM1A FBXW7 AXIN1 RPS3 KBTBD7 SPTBN1 RAD23B IFI16 ATP6V1B2 RPS23 ACSF3 QKI SIAH1 PCDHA6 SYVN1 HDAC2 HSPD1 SYK TUBB4A KYNU GATA2 TUBA4A ISCA1 PSAT1 TPD52L1 TCEANC ERBB3 PRKAR1B MGMT BTG1 RANBP9 RPL12 POP1 NEDD4L VTN PLSCR1 BRIX1 TBP H2AC7 EIF4G1 ATXN1L TLN1 CORO1C RAP1GAP UBE2V1 NSUN2 RAB3B ERO1B MLH1 RBM34 EIF5A PRPF19 SARM1 EXOC2 CREM YWHAB FBL RPS14 SUPT5H ATG5 PSMC6 GRM5 MON2 SLC25A5 PSMD13 TGFB1 UROD PPP1CC SHTN1 MAP3K14 VAC14 HDAC3 VCP PSMD10 SNAI1 LMAN1 POLR2D MICAL2 SARS1 NAT10 ME1 PHLDA3 ARPC2 ACTN2 RFXANK NDRG1 PDCD6 PPP2R1B SSR1 LATS2 MPST CAMKK1 SNRPD1 TTN CCNA1 PLK1 MYO1E AURKA SEC23B PECAM1 FBXW5 TUB TLR2 TUBB2A ASF1A ENO1 NTSR1 PSMD14 EIF4A1 RPL23 RPS6 GTF2F2 CAST RAB5B ZPR1 EIF3A SMARCA4 BANF1 CNBP UTP18 PAX6 CD81 CCNB1 ITGA6 PHYHIP CALM3 GRIN2D SUCLG2 LIG4 RPL35 NCOA1 C1GALT1 H2BC21 MAP2K2 H2AX SRC TNFRSF1A CDC5L ISCU GNL3 MYOD1 ASL DNMT3B UBB ELN RPL18 DDX24 PTK2 WDR36 DDX5 NCBP1 RPP38 ITGB3 TRIM25 VBP1 DLG4 SALL1 GSKIP GRAP HSPH1 ARRB2 SLC8A3 ATRIP TRIM41 TP73 RAD1 DIMT1 SF3A2 PPP2R5D SMARCD1 MAP2K1 HSP90AB1 ELOC COPS6 DLG1 UBE2D1 CKS1B CD3E PCBD1 NFKB2 GLRX3 ATRX FECH UBR2 MYC TENT4A TNF PARP1 TAB2 RRP12 OPCML RIBC2 MMS19 PSMC1 ITGB1 PTPN11 TUBB RAB1A NCBP2 AK6 TOB1 PIK3R2 HNF1A UBE4B NLK EXOSC3 RPL37A TSC2 IKBKB TICAM1 RASA1 PAN2 HSPA1L MME EZH2 CIITA CDK9 NDUFV1 CIAO1 WAS TGFBR1 THOC3 TAF12 MAPK11 TRUB1 NOP56 EYA2 TRAF2 NFKB1 VPS13A DNAJA3 WDR3 PPIF GEMIN4 BCKDK UBQLN4 CIB1 DHX15 CAMK2A HSP90AA1 MKNK1 EP300 GRB2 VPS26A YWHAH ILK EIF3B PDCD6IP SUMO1 TSR1 MDC1 PGM3 RFC5 CCNC STT3B PEX14 VASP AGO2 UBE2G2 PSMD3 TNPO1 H2AC12 GH1 SMAD9 NOL6 KATNA1 EIF3L IL2RB RBM4 PCBP2 CKS2 ALB ATP6V0D1 TARDBP SERPINE1 PSMC3 MAP3K2 GAPDH PDIA4 RAB11B RAF1 USP28 EIF3I EIF2B1 FIBP CSNK1E SMARCE1 ACSS2 HNRNPUL2 PCSK9 GABARAP SMARCB1 TAF13 HBS1L ABL1 SEH1L ING1 SLC25A6 PSMC2 SMARCD3 RPP30 SARS2 KRT17 SH2D2A RBM19 TTC1 OSGEP SEPTIN9 CBX1 SRF NRIP1 SMAD2 RUNX1 AKTIP SRSF1 POMP IGF1R PSMB4 F8 COPB2 IQGAP1 RPL23A CHD3 POLR2F CCT5 PTPA THBS1 MAPK14 EIF6 SRSF2 XPO5 KARS1 LONRF3 HSPA4 NFKBIE NOC4L NBN RPS3A GRK5 SNX2 DLST DKC1 E2F1 YBX1 MAPK13 MMP1 SMURF2 CPSF3 CACNA1A SH3BP5L KXD1 HIP1 HDAC1 DDX56 POLE2 DTX2 COG6 BLOC1S1 PAK3 SIRT7 TUBA1A MYBBP1A PRKACA SUMO3 GSK3A STAT3 CDC42 MAP3K5 ATP6V1C1 VIM IFIT2 ABCF3 DNM2 SNAPIN MCFD2 KRT18 SNTA1 CLN3 RPL10A PDGFRA MYH9 HSPB1 PSMD9 PML INSR WDR6 VAV1 CAT COPS3 ATM FBXO6 RABGGTB NCAM1 ACTB RFC4 IMPDH1 NDUFS7 NOD2 ATP6V1B1 TRAT1 PIN1 UFL1 CHMP4B MRPL15 RTF2 AHCYL1 CTNND2 MRPS12 UBE2N RPL9 CSNK2B CCT3 HRAS ARPC3 BTAF1 YWHAQ VDAC1 NOS2 MAPK1 NCK2 EGFR RPS6KB1 CDK2 EBNA1BP2 MED20 DAB1 LGALS9 RBM48 ATP5PB RXRA ADAM9 IGSF21 CASP1 BRAF KPNA2 POLA1 SYNJ1 CALR MDFI NCOR2 ARRB1 UPF1 WASF2 AFDN XAB2 DDX18 RPL18A FANCM GTF2E2 POLR1C EXOC6 ECT2 TWF2 UBA52 PHB1 GFPT2 CYTH1 ARF6 PLAUR HDAC5 RAC1 SNRPB PSMA7 POLR1H XPO6 POLR2E L3MBTL2 MCM7 TP53 HDAC4 CUL2 CHCHD4 NEDD4 KAT2A DDX20 SERPINB9 PPP2CB NUB1 KAT5 CDC6 EIF1B CCT2 FLNA AR EIF2B2 PA2G4 RUNX2 NR5A2 RPL21 RNF114 RIOK2 BTK ADHFE1 MAPK10 MAPK3 UBD KIT AATF CNOT8 SMN1 PRKAR2A CAV1 CAPZB COPB1 FLNB CCN2 EZR SIRT1 PRMT5 CDC16 HCFC1 CCNH MARK4 MYCN NUP88 ARHGEF1 DPM1 STAT1 EEF1D SAR1B TCF7L2 DCTN2 UBE2H KDM1A ANKFY1 ACTN4 APP ABCE1 SEC24A KPNA1 RRS1 VPS28 NUMB RAB8A H3C1 NMD3 MRPL3 BCAR1 VDAC3 LYN PTMA RAN EIF1AX WT1 NUP93 ETS1 PLK3 BAG1 ABCD3 CCNA2 BTRC MAP1B ZNF24 TSNAX PIK3R1 ZAP70 EIF4E S100B SEC24B SPN BRCA1 TAB1 OPA1 RPL24 FOXA2 BID TCF3 IMP3 LSM3 PPA1 PSMC4 ATP6V0B PCNA GTPBP4 PSEN1 STXBP2 MCM4 XPO1 KRAS IKZF1 GNAS IKBKE NAA20 H2BC13 SGO1 MAPRE1 RUVBL1 POLE AARS1 VPS4B TOPBP1 NR3C1 RARA FBXL20 TBL3 NCOA3 UTP15 MED28 CBLB TXN ABI1 HSPA8 WWTR1 RPS24 ACTA2 RPS11 PABPC1 SIX1 POLR2A GTF2B GCH1 SNCA PSMA4 MSH2 TPM1 ACOX1 PSMD4 RAD21 KRT15 GRIN1 PC RPL4 UNK RAB7A FEZ1 ACAT1 RAB27A RPS27A IST1 FUBP1 YWHAG RAPGEF4 CSK SETDB1 TCP1 HOMER2 PAK2 TRAPPC6B TOP1 MAP3K7 DCAF13 MAD2L2 GYS1 IMMT NOTCH2 EGR1 SUPT16H PDCD11 RAB3GAP2 CAMK2D KIF3B LSM1 RPLP0 DTX3 S100A16 CCNE1 DPP4 NTRK3 KRTAP4-7 APRT PTPRG IKBKG STAMBP SNRPD3 CFL1 CCNK PPP1R12A HOXA9 IDE POLR1B VCAM1 NR4A1 ENO3 GSN SF3B1 CDK4 WDR89 DSTN DNAJB11 RPLP2 LRIF1 DCP2 PSMA6 ERCC4 BIN3 EXOSC5 PSMD11 MPI BOP1 ALOX12 SYAP1 HNRNPU XPNPEP3 CHD4 YWHAE RRM1 HSPA4L CDK7 RNGTT RIF1 NDUFS8 PCGF3 SF3A3 TPT1 EEF1G F2R VEGFA POU2F1 TSG101 FN1 PSMB2 NOLC1 GNAI2 COPS4 RPS15 TRIM28 RPS17 UBE2L6 H4C13 TRIP13 PSMA2 HMOX2 GCN1 FBXW8 MAP1LC3A KPNB1 PPP4C HMGB2 STUB1 SPART MAPK9 RPS6KA3 ETV1 MAPK12 PRKCD ESR1 NCKIPSD ACACA PPP2R5C SRP72 JAK1 SNRNP200 NSFL1C SMARCC1 EIF3CL LIMS1 TERF2 POLR3B TRIP6 TCERG1 MOB4 SKP2 UBE3A TLX3 RPL19 UNC119 HSPA5 NAPA FAF2 USP14 VPS35 ESR2 BYSL GABARAPL2 AP1G1 TFG EPHA2 DCN MAPKAPK2 FYN PCK1 SMARCAD1 PIKFYVE THOC1 POLR3H CTNNA1 PIK3AP1 CDK3 UBE2E1 FOS SGK1 TRIM33 RPL27 SRRM1 GRN RAD51 CHEK2 SET CREBBP TCEA1 SORD NTRK1 YKT6 MYH10 METAP2 ITK CD19 RDX BCL2L11 RPS8 RPL32 EIF5 MAP2K6 HDLBP PAXIP1 CEBPB ELANE UBE2I UBE2O RPL37 CRK JUND MRPS2 MTHFD1 TOP2A FKBP1A STMN2 POLR2I RPL10 ADK NXF2 FAF1 ATP6V1E1 SHC1 RAD52 CCR5 DDX10 MRPL12 SMAD4 IMP4 GIPC1 MAPK8 IPO5 RPL15 HNRNPA1 TRADD SNW1 IRAK3 RPL31 CTH UPF2 PINX1 WDR46 ARPC1A PBK RALYL CDC45 PDHB EPB41L1 SMARCA2 WDR12 CHUK HGS TRRAP TNIP1 ID3 PEBP1 NMI MUS81 IGFBP3 SUGT1 CTPS1 RTF1 PTK2B DCPS USP5 PRKCZ RAD23A ADD1 PDHA1 PRKCA RPL39 ADSS2 TMOD3 RPS7 BAG3 MCM3 MAGOH MEP1A CDK8 RPS5 THOC7 DDX3Y FBLN2 TGFBR3 SFPQ ZNF593 CUL1 NEDD8 GLUL ZNF184 GAB3 ZNF611 DOHH POT1 PRKCSH TERF1 RPL30 CDK6 JUN UBE2A MRPL13 KAT2B ACTL6A SF3B3 CDK5 EIF3G ITGA4 DPY30 ATXN1 SUMO2 PDK2 PRKG1 DDX39B ARHGEF7 NETO1 USO1 VPS39 ACSL4 EXOSC4 NUDT6 SPTLC2 ZNF451 SAP30 RPLP1 GRIK2 STK25 XRCC5 MTNR1B NHERF2 DEAF1 LCK PLS3 XPA TFAP2A OXCT1 WRAP73 OGFOD1 CBL CDC23 WDHD1 SNRPA1 PTGES3 U2AF1 PRKAG2 PARP2 MNDA DHPS FEM1B MDM2 SYT1 SOX2 CNDP2 HNRNPUL1 IRS1 RPF1 HDAC6 BARD1 AK2 BTF3L4 SNRPF CAND1 HIPK3 MAT1A AKAP9 RPL3 AK3 NPM1 IRF7 PAK1 LSM2 CCND2 SMC4 CDKN1A STRN4 CHEK1 H1-3 ACP1 SOCS7 RPS20

Column: media-3.xlsx-Thr-output_rmUndirectedEdges-ProteinA
Genes (86): PRKG1 MAP2K6 MAPK8 PDK1 MAPK10 F2R CDK2 IKBKE MAPK3 JAK1 SGK1 TGFBR1 CDK8 ITK CHEK2 MAPK14 CDK4 PRKD2 SRC PDGFRA PTK2B EGFR ATM PRKACA YES1 PAK2 MKNK1 PTK2 CDK3 WEE1 CSNK1E PDPK1 LCK PRKCB SYK PAK1 LYN ZAP70 RPS6KA3 PRKCA PLK3 RPS6KB1 IKBKB CAMK2D MAPKAPK2 CDK5 GSK3B BCR ABL1 PRP4K INSR BTK CSK IGF1R GSK3A NLK AKT2 CDK7 MAP3K7 MAPK1 PLK1 MAPK9 NTRK1 CAMK2A MAP3K5 AKT1 RPS6KA1 CHEK1 RAF1 CHUK CSNK2A2 PRKCD PRKCZ CDK1 MAP3K14 PDK2 CDK9 EIF2AK2 TBK1 CDK6 LATS2 GRK5 BCKDK FYN CSNK2A1 AURKA

Column: media-3.xlsx-Thr-output_rmUndirectedEdges-ProteinB
Genes (392): GNAI2 CHD4 KRT18 YES1 CDC6 TERF1 DNM2 ETV6 ARRB2 MYH9 WEE1 CHEK1 RPA2 MYBBP1A PRKD2 INSR SPN PRDX6 TRAF4 TNFRSF1A ING1 CBL KDR USP28 GSK3B CCT2 RAB5B PLSCR1 TLN1 EIF4G1 NR5A2 ABI1 SHC1 BTG1 RAD52 YBX1 EZR USP14 TSR1 CDC25A CDK1 CCNB1 PTK2 HRAS RPS6 PCNA PIK3AP1 CEBPB CCND2 TOP2A TRIP6 CIITA CDC23 COPS6 VAV1 JUND PARP1 ATXN1 G3BP1 ESR1 CDK4 SMAD3 FOXA2 IL2RB UBE2O MAX AURKA DLG4 NFKB1 TOPORS RCC1 CLASP2 SNX1 ITK HDAC1 ITGB7 NPM1 CDK2 HTT AXIN1 TERF2 YWHAQ CD19 GSK3A DPP4 PXN MDM2 PPARA HSP90AB1 CAMKK1 PLK1 MCM3 PDK1 MAPK8 GIT1 LATS2 AP2B1 MYH10 EIF2AK2 RAN MAP1LC3A SRC AKT2 HNF4A EIF4E SMAD2 VTN BCL2 CSK EIF5 LYN ITGB4 MYCN FUS PDPK1 LYL1 AR CHUK YWHAB BARD1 BCAR1 PDCD6IP CD3E SRSF1 FLNA ITGA4 CTNNA1 ETS1 RPL12 PEX5 IKBKG BCL2L11 PTPN11 NME2 ATF2 CFL1 EP300 APBB1 CUL5 CDKN1A TXN FOS PDHA1 UBE2A WT1 CCNH SH2D2A VHL PIN1 SUPT5H CASP8 PSMA7 BRCA1 EIF6 ITGB1 BLNK CREBBP CSNK2B ILK MYC BAG3 FUBP1 PSMC5 PECAM1 HDAC3 MAPK14 RAF1 PAK1 BCR SKP2 ATN1 TTN MKNK1 CAT TFG DNM1 PRKG1 PLCG1 PA2G4 CDC42 RAP1GAP CREM JUN ATRIP HSP90AA1 MMP1 NCOA3 ITGB3 APOE PPP2CA KAT5 RPS6KA1 TARDBP CLTC CDK9 CHEK2 WAS EGFR SRF PLG ATM STAT1 SF3B1 RARA EZH2 MBP STAT5B NR3C1 DLG1 SNCA CDC37 NCKIPSD ARFGEF1 HDAC5 IFI16 IRS1 HDAC2 NR4A1 VASP CTNNB1 PRKCZ STAT3 CAV1 IFNAR1 NEDD4L PAX3 APC PIN4 MAP3K5 TGFBR3 RPS3 MCM4 PPP2R5C ID3 SAT1 TBXA2R MAPKAPK2 ADD1 SIRT1 KIT STK3 CTDP1 EEF2 PIK3R1 TRAF2 BAG6 MSN SIAH1 NDRG1 PML CORO1C UBE2I MAPK1 VCP TERF2IP PPP2R5D EEF1A1 RUNX2 CD44 MCM7 SPTAN1 SUGT1 TOPBP1 FYN NSFL1C CBX1 SOS1 MME HDAC4 RAB11A EIF2S1 ELK1 SMAD4 FAF1 NBN RPS6KA3 RANBP2 GRIN1 RUNX1 MED28 TOP1 NOLC1 PSEN1 E2F1 TRIM28 TUBB AATF PHB1 RIF1 STK4 CTPS1 STMN1 RAC1 PINX1 SPTBN1 RELA YWHAG ECT2 MDC1 VIM STRAP POLR2A XPA PRPF3 CDH5 WASF2 TP53 ABL1 RPL11 AKT1 EPHA2 NCBP1 CRYAB SETDB1 GYS1 AFDN HSPB1 METTL1 TSC2 CREB1 DTNB HDAC6 MAPK9 CDKN2A PRKCD CANX IKZF1 PPP1CA GSN IKBKB TOB1 RBL2 TCF3 TCF7L2 SRRM2 PTPN6 RPS6KB1 BMI1 SNCAIP BTK LCK ZAP70 SNAI1 PPP1R12A MAPK3 SUFU YWHAE SFPQ ETV1 GAPDH TFAP2A NOS2 IGFBP3 CCNA2 FBXW7 ELANE RAP1B SMAD9 MAP2K6 NCOA1 NCOR2 PTGES3 DDX5 GATA2 MMP14 IRF7 CASP7 SYK CDC16 AGO2 HNRNPA1 WASF1 NFKB2 CASP3 SGK1 TP73 RPS19 CCNE1 PBK APP ARRB1 EEF1D PTK2B AKAP9 PIKFYVE RAD51 SSR1 YWHAZ SNAPIN RAD1 IQGAP1 SET

Column: media-4.xlsx-Thr-output_rmUndirectedEdges-ProteinA
Genes (52): PDPK1 PRKACA CHEK2 AURKA PLK1 CDK5 MAP3K14 FYN CDK2 EIF2AK2 PRKCD PRKG1 AKT2 SRC PRKCA AKT1 RPS6KB1 MAP3K5 MAPKAPK2 SYK MAPK3 IGF1R LYN YES1 LCK JAK1 ATM MAPK8 PAK2 EGFR PAK1 RPS6KA3 CSNK1E CSK PTK2B RPS6KA1 WEE1 MAPK1 CDK7 PRKCB TBK1 CHEK1 CSNK2A1 PDGFRA MAP2K6 PLK3 CDK1 ABL1 MAPK14 PRKCZ SGK1 MAP3K7

Column: media-4.xlsx-Thr-output_rmUndirectedEdges-ProteinB
Genes (65): CAMKK1 PRKCZ CDK9 STK3 PLK1 PRKG1 PTK2B KIT PBK PDPK1 ITK ZAP70 TRIM28 RPS6KA1 PAK1 CSK RPS6KB1 WEE1 CHEK1 KDR MAPK8 INSR SRC MAPKAPK2 STK4 CDK2 MAPK9 MAPK3 IKBKB YES1 PRKD2 AKT2 ABL1 RAF1 PDK1 SYK SGK1 MKNK1 RPS6KA3 FYN BTK BCR EPHA2 MAPK14 MAPK1 GSK3B TTN EIF2AK2 CDK1 CDK4 LCK MAP2K6 MAP3K5 AURKA ATM ILK LATS2 LYN AKT1 CHEK2 EGFR PRKCD GSK3A CHUK PTK2
